Paper: PMC9887807
Source: Rummagene, which extracts columns of genes from supplementary tables. Genes are given as human symbols even where the study used another organism, and not in the table's order.

Column: 13578_2023_971_MOESM2_ESM.xlsx-Pre_vs_Post-Gene
Caption: the changes of major populations of immune cells pre/post-treatment. We characterized DEGs (Additional file **2**)  Additional file 2. The list of DEGs comparing pre- and post-treatment samples in each immnue cell type
Genes (474): SHOC2, CD19, POU2F2, HS3ST1, DAPK2, RNF41, OST4, IL4R, TTC14, CKS2, H1-4, PDE4B, SIAH2, EPSTI1, TMPO, DNAJA1, BST2, CD48, DERL3, CHML, CXXC5, TSPAN13, LCN6, HLA-DQA2, IER3, NBPF20, SYNE2, PCNX1, SNRPN, CTSZ, ARPC5, ERG, TYMS, CHD7, PCLAF, TENT5A, PET100, PAXX, MYL12A, NPIPB5, CLEC2B, LST1, FGL2, ITM2B, SVIP, ZBTB20, NUP214, NPM1, H1-5, EMP2, GPCPD1, INHBA, PTPRC, TPM2, HLA-DPB1, SOS2, IFITM2, IKZF1, TSC22D3, KLF2, TCF25, SCT, TNFSF13B, HERPUD1, IRF4, BTG1, TM9SF2, OGFRL1, H1-3, TUBA1A, RCSD1, CEBPD, CKS1B, GAPDH, DEFA3, XBP1, GAPT, CRYBG3, S100A11, H3-3A, MS4A6A, ARPC3, KLRB1, HIP1, MPEG1, LY6E, HCK, IRF7, TAMALIN, H4C5, CES1, CKLF, PTTG1, TLE5, RHBDF2, RESF1, AIF1, CXCR4, DEPP1, ATP2B1, ARPC1B, MEF2C, DNTT, BACH2, IFI6, H4C3, HSPD1, EIF4A2, ATP6V0D1, DUSP1, CD52, TMEM123, OAS1, CEP104, CSF3R, FAM241A, PLBD1, ANKRD44, CCND3, GGNBP2, CD74, ADA, CD84, MX2, PCSK7, SLC38A1, ZRANB2, ARRDC3, DYNLL1, GSTP1, ALOX5AP, TMEM38A, TRIB1, NFKBID, SMC4, TTC7A, GLCCI1, FOLR3, XAF1, H3-3B, NKG7, HINT1, SMCHD1, BTF3, DDX17, EEF1B2, G0S2, ITCH, PRKCB, CD34, RP2, CXCR3, TKT, RETN, FTH1, PRTN3, SLC40A1, CCDC85B, BRK1, SECISBP2, ELK3, GMFG, ARID1B, ZFP36, PIK3AP1, VDR, ATP5MF, LDHB, NEIL1, BCL11A, NDUFA1, SNX18, TUBA1B, CREBRF, CLC, GLRX, BRI3, ATXN7L3B, UCP2, ARPC2, H1-10, GBP4, CIITA, CYP4F3, MTMR6, IGSF6, COXFA4, SERP1, ZFP36L2, ACSM3, IFIT3, SMIM14, SLPI, CD38, NAMPT, GYPC, NRIP1, ITGB1, AEBP1, LCP1, SOCS2, PRKAR1A, SLC2A3, IFT57, TCL1A, TMSB4X, ROMO1, PTPN6, SAT1, H1-2, JCHAIN, MZB1, FPR2, MYO1C, SAMD9, LGALS1, NBPF19, IER2, DLGAP5, CD99, MS4A1, CDC25B, RHOF, SUB1, USP10, SCAMP4, CLIC3, CLEC2D, UQCRB, S100A6, B2M, CALR, NCK2, CLEC4C, LTB, BLK, GZMB, NOTCH2, KANK2, PTCRA, GNB4, ITM2C, UNC93B1, NBPF26, IFI44L, TMEM259, RAN, SCAF11, ITGB2, PSAP, HLA-DRA, STIM2, TMSB10, CRIP1, SF1, MT2A, TOMM7, TMIGD2, HLA-DRB5, GADD45A, CD72, ACTR2, CHST12, RAG1, NDUFA3, CCDC50, BEST3, LAMP5, LTK, YBX3, SEM1, BIN1, DAB2, S100A10, EVI2B, UGCG, BTG2, SELL, IFITM1, NARS1, COBLL1, HDAC9, PCDH9, TMA7, TXNIP, CD55, RGS19, PLEKHA2, OAZ1, NFKBIA, HSPA8, IFITM3, GRN, LDHA, STAT1, SETBP1, RNF213, ALCAM, PTMA, JUND, RBM6, PLEK, PTMS, STX7, TBC1D9, PYCARD, DNASE1L3, SAMD9L, CD320, SFPQ, HMHB1, LDLRAD4, DYNLT1, SYVN1, ZNF148, LARP7, ANXA2, EIF2AK2, ATP5ME, EGFL7, CD180, SPIB, TRA2B, ATP5MJ, IRF1, CCL3L1, FOXP1, C1orf56, FCER2, DUT, UQCRH, A1BG, CUL4B, DST, RPA3, ATP5F1E, TRIM38, DTX1, AAK1, ZFP36L1, CYBB, LTF, GPM6B, ZNF106, CEACAM8, PPP1R14B, MIDN, SOD2, MX1, CD37, DUSP5, ARPP21, CIRBP, ACTG1, SPN, SP110, PTGS2, S100A4, RGS2, NICOL1, TLCD4, LTA4H, ISG20, DEFA4, NIBAN3, MANF, CPVL, ADA2, EREG, CA4, CTSS, HSP90AB1, QPCT, NDUFB1, REEP5, TMEM106A, TERF2, MLF2, ORAI2, PABPC1, VPREB1, KDM6B, IFNAR1, JAML, TNNI2, TOP2B, ARID4A, TNFRSF13C, LILRA5, H2AC20, APLP2, CLN8, SEC61B, BRI3BP, TXN, NCOA4, TYROBP, SAMHD1, HIF1A, GZMH, DUSP2, FCRLA, SIT1, RBM38, CORO1C, AKAP17A, HVCN1, CEBPB, C12orf75, PDLIM1, HSPA4, COX17, HLA-DRB1, RIF1, PTGDS, FOS, CTSH, AHNAK, FHIT, TIMP1, MXD1, MPP1, SLCO4C1, SEC61G, TLE4, SKAP2, JUN, CYB561A3, IDH2, CD79A, NDUFS8, HMGB2, CCL3, OSTF1, ID2, ELANE, DDX54, RNASE6, ZMIZ1, ISG15, CCDC88A, CMTM8, NCF1, DDIT4, ABCA13, NCOA3, TUBB, IKZF3, MACF1, ADGRG5, VPS13C, MPZL1, FTL, LBR, JUNB, TNFRSF21, SYK, HBA2, TP53INP1, HLA-C, RUBCNL, VPREB3, DPYSL2, CTSG, TDRD1, S100A8, AREG, DDX39B, C1orf162, DTX3L, DDX51, SCRN1, ARL4C, VNN2
